Source: Rummagene, which extracts columns of genes from supplementary tables. Genes are given as human symbols even where the study used another organism, and not in the table's order.

Genes (8): CDKN1A, SOX2, MCL1, CCND1, GAPDH, BCL2, MAPK7, SGK1
Column: crc-22-0243-s01.docx-0-Gene
Caption: performed on an MX3005P instrument (Agilent Technologies), by using specific primers for each gene (**Supplementary Table**)  Supplementary Table  Click here for additional data file

Paper: PMC10035453
